Gene lists read by software from the paper's tables and supplementary files (Rummagene). Names were converted to human gene symbols, whatever the organism studied; row order is not kept.

Genes (50): RRM2, RAD51AP1, TNFRSF17, CTSG, INF2, TCAP, TPSG1, PGAP3, RERG, IGFN1, GPC2, MEX3A, CPNE5, PLEKHA8, SOX11, UBE2C, KPNA5, NCAPG, SLC8A3, PRDM1, MIEN1, ORC6, SLC18A2, C1QTNF7, CPA3, AURKA, CDK5R1, DERL3, LRRC8D, PSMD3, DBN1, MS4A2, GRB7, BUB1B, ORMDL3, RHEX, MANF, RIPK4, FANCI, ERBB2, KIF20A, CCNB2, ESR1, PRC1, H2BC14, VPS37B, TPSAB1, ODC1, RGS13, INTS5
Column: MOL2-16-2355-s001.xlsx-Table_S1-Table_S1_Expression_of_genes_used_to_calculate_TRAR_score_and_proliferation_metagene
Caption: 5.856708 of the weighted logarithmic expression of 36 out of the 41 genes (Table **S1**)  Table S1. Expression of genes used to calculate TRAR score and proliferation metagene  Click here for additional data file

Paper: PMC9208076
